Paper: PMC7973232
Source: Rummagene, which extracts columns of genes from supplementary tables. Genes are given as human symbols even where the study used another organism, and not in the table's order.

Column: Data_Sheet_1.docx-0-Serial_No
Caption: constructed in this study also have their own advantages with rational mutants and disadvantages (**Supplementary Table 5**)  Advantages and disadvantages compared with other related articles  Click here for additional data file
Genes (6): HTR1E RPS13 RPS15 RPS16 RPS17 RPS20
